Gene lists read by software from the paper's tables and supplementary files (Rummagene). Names were converted to human gene symbols, whatever the organism studied; row order is not kept.

Genes (111): ABCC4, ABR, ADGRB3, AGBL4, AGMO, APBA1, ARFGAP3, ATP13A4, BPTF, C2orf80, CACNA1C, CCDC50, CCSER1, CDH1, CDH4, CEL, CELA2A, CLCNKB, CNOT2, CNTN5, COL24A1, CSMD1, CTDSPL, CTNNA3, CTSE, CYLC2, CYP2C19, DHRS4L2, DLGAP2, DNAJC5B, DOK6, DPYD, EPHA3, ERBB4, EYA1, FAAP20, FARS2, FGF12, GOLGA8A, GRID1, HSPA1A, IMMP2L, ING5, KRT6C, LARS2, LILRA6, LINGO2, LRBA, LRRC69, LYNX1, MACROD2, MDGA2, ME3, MEGF6, MGAM, MRGPRX1, MSR1, MYH14, NAIP, NFIA, NINJ2, NKAIN2, NLGN1, NRG3, OR4A47, OR5P2, PCDH15, PECR, PIEZO2, PNOC, POLE2, PRB2, PRIM2, PTPRD, QRFPR, RALYL, RBFOX3, RHD, RHPN1, RXRA, SAMTOR, SDK1, SERPINB4, SFMBT1, SFTPA1, SIK1, SKA3, SLC25A16, SLC27A6, SLC35F2, SMARCA2, SMCO2, SNTG1, SPATA45, SPINT4, SRBD1, SULT1A1, TAC1, TARP, TCAF2, TENM2, TOP3B, TP63, TRIM72, TUSC3, UBE2K, ZDHHC11, ZFR2, ZNF277, ZNF529, ZNF804B
Column: pone.0056356.s003.xls-Sheet1-Unnamed_14
Caption: families CNVRs were ranked for creative phenotype and are shown in the Supplementary material (**Table S3**)  All CNVRs ranked for creative functions in music in the five study families.(XLS)  Click here for additional data file

Genes (88): ABCC4, ABR, ADGRB3, AGBL4, AGMO, APBA1, ARFGAP3, ATP13A4, BPTF, C2orf80, CACNA1C, CCDC50, CCSER1, CDH1, CEL, CELA2A, CLCNKB, CNOT2, CNTN5, COL24A1, CSMD1, CTDSPL, CTNNA3, CYLC2, CYP2C19, DHRS4L2, DLGAP2, DOK6, DPYD, EPHA3, ERBB4, EYA1, FARS2, FGF12, GOLGA8A, GRID1, IMMP2L, ING5, KRT6C, LARS2, LILRA6, LINGO2, LRRC69, MDGA2, ME3, MEGF6, MGAM, MRGPRX1, MSR1, NAIP, NINJ2, NKAIN2, NRG3, OR4A47, OR5P2, PCDH15, PECR, PIEZO2, PRB2, PTPRD, QRFPR, RALYL, RBFOX3, RHD, RHPN1, SFMBT1, SFTPA1, SIK1, SKA3, SLC27A6, SLC35F2, SMARCA2, SNTG1, SPATA45, SPINT4, SULT1A1, TAC1, TARP, TCAF2, TENM2, TOP3B, TP63, ZDHHC11, ZFR2, ZMYND11, ZNF277, ZNF529, ZNF804B
Column: pone.0056356.s001.xls-Sheet1-Unnamed_16
Caption: families all CNVRs were ranked for COMB scores and are shown in Supplementary material (**Table S1**)  All CNVRs ranked for COMB scores in the five study families.(XLS)  Click here for additional data file

Paper: PMC3584088
